Paper: PMC3963529
Gene lists read by software from the paper's tables and supplementary files (Rummagene). Names were converted to human gene symbols, whatever the organism studied; row order is not kept.

Column: jmedgenet-2013-102116.nxml--Unnamed_1
Genes (11): FANCC, GET1, GLP2R, IGF1R, JAKMIP1, KCNQ1, L3MBTL1, MEST, SNU13, SVOPL, ZNF331
